Paper: PMC11871680
Gene lists read by software from the paper's tables and supplementary files (Rummagene). Names were converted to human gene symbols, whatever the organism studied; row order is not kept.

Column: 40168_2025_2054_MOESM5_ESM.xlsx-Table_S6-Unnamed_2
Genes (7): CHGA COPS7B DDX24 PEX1 PWWP2B SCG2 SEMA6D

Column: 40168_2025_2054_MOESM5_ESM.xlsx-Table_S10-Unnamed_3
Genes (149): ACAP2 ACYP2 AFF2 AKR1A1 ALG5 ANKRD26 ARHGEF6 ATP13A3 B3GNT7 BET1L BLOC1S4 BLZF1 BRI3BP CAB39L CAPN10 CC2D2A CCDC127 CCNA1 CDH17 CHEK2 CHM CHMP5 CHST14 CISD1 CLCN3 CLIC5 COMMD1 COMMD5 COPS2 CORO1B COXFA4L3 CRIP1 CSRP1 CTSO DDB1 DDX55 DEPDC7 DGKG DIPK2A DIS3L DNAJC12 DUT ECI1 EHMT1 EIF2B1 ELF2 EML6 ERCC5 F9 FANCL FGF7 FNDC3A FRRS1L GABPB1 GGACT GLRB GLT1D1 GRAMD1C GSTM2 GSTM3 GTF2H3 GTPBP8 HPF1 HSCB IDS IFI27L2 IFITM5 ILDR1 INTS2 JAM3 JPH1 KIFAP3 LAMP2 LRRTM3 MACO1 MAPK12 MECR MEP1A METTL18 MFAP3L MGARP MIER2 MMACHC MND1 MRPL16 NAXD NCBP2 NCEH1 NEK1 NMRK2 NSUN4 NTMT2 OSBP OTOS P2RX4 P2RX7 PANX2 PCYT1A PDE6D PGK2 PLEKHF2 PNPT1 POLR2E PROSER1 PSME4 RAB5B RAD54B RAD9A RBM46 RFXAP RHCE RIMBP2 RNF150 RNF34 RNFT1 RPS6KB2 SELENOO SERTM1 SFRP2 SFRP5 SKIL SLC1A4 SLC25A43 SLC6A18 SLC6A9 SMIM12 STMN2 SYTL4 TAGLN TBC1D22A TBX19 TIPIN TMEM132B TMEM144 TMEM35B TNFSF13B TNMD TOGARAM2 TRIM13 TRMU TRPM2 UCHL1 VPS26B VRK2 WHAMM ZNRF3 ZP1 ZSWIM5 ZWILCH

Column: 40168_2025_2054_MOESM5_ESM.xlsx-Table_S11-Unnamed_4
Genes (721): AARS1 AASDH ABCD2 ABCD4 ABCF3 ABHD3 ABHD4 ABLIM2 ACADS ACE2 ACOT13 ACSL3 ACTA1 ACTR1A ACYP2 ADAP2 ADCY3 ADCY8 ADGRG2 ADH1C ADH4 ADH6 ADNP2 AFTPH AGAP1 AGTR1 AHCYL2 AKAP19 ALCAM ALOX5AP ANAPC13 ANGPTL4 ANK3 ANKRD16 ANKRD26 ANXA11 ANXA5 AP4E1 APEH ARFGAP1 ARG2 ARHGAP12 ARHGEF18 ARHGEF6 ARID5B ARL4C ASB1 ASIC2 ASPG ATAD2 ATG4B ATP11B ATP13A1 ATP5MK ATP6V0E2 AVEN AXIN2 B3GNT7 BAIAP2L1 BAK1 BBIP1 BCL2 BCORL1 BET1L BGLAP BIRC5 BLOC1S4 BMP15 BPGM BRCA2 BRI3 BTN1A1 BTRC C11orf52 C17orf58 C1D C22orf39 C3 CALCRL CAMK2B CAPN10 CAPN2 CAPN3 CARMIL1 CASP6 CBY2 CC2D2A CCDC127 CCDC6 CCDC90B CCN3 CCND3 CCT4 CD28 CD8B2 CD9 CDCP2 CDR2 CDX1 CENATAC CEP135 CEP250 CEP41 CEP83 CEP95 CFI CHADL CHID1 CHM CHMP2B CHMP5 CHRD CHRM5 CHRNA1 CHST14 CHTF18 CISD1 CKB CLCN5 CLEC16A CLGN CLIC2 CLIC5 CLIP4 CLN5 CLSPN CLYBL CMPK2 CNIH3 COA4 COA7 COA8 COG1 COG2 COG4 COL14A1 COL3A1 COL9A1 COMMD1 COMMD5 COPS7B COQ3 COQ6 COQ7 COQ9 CPE CPED1 CPNE2 CPNE4 CPNE8 CPPED1 CPSF3 CRIP1 CRISP3 CST3 CTTNBP2NL CYBC1 CYBRD1 CYP20A1 CYTH3 DAAM1 DAPP1 DARS2 DCTN5 DDHD2 DDR2 DDX1 DDX11 DDX25 DDX59 DECR2 DENND1B DEPDC7 DERL1 DGKG DHDH DHRS7 DIXDC1 DLST DMD DNAJA3 DNAJB14 DNAJC12 DNAJC27 DOCK10 DPH6 DRC11 DRD2 DRD4 DRP2 DSCAML1 DSCC1 DTD2 DTYMK ECD ECHDC2 ECRG4 EDARADD EDRF1 EEF1AKMT1 EFHC1 EIF2AK1 EIF2B2 EIPR1 ENKD1 ENTPD1 EPHA5 EPS8L3 ERCC6 ERGIC2 ERGIC3 ETFRF1 EVC EVC2 EXOC1 EXOC3L1 F8 FABP3 FAHD2A FAM107B FAM120B FAM131B FAM135A FAM149A FAM162A FAM171B FAM184B FANCB FANCD2 FANCL FANCM FARSB FASTKD1 FBH1 FBXL18 FBXO30 FBXO34 FER1L6 FERMT1 FGF9 FGFR2 FGL1 FH FHL1 FHL3 FIRRM FKBP10 FKBP9 FLT3 FN3KRP FOLH1 FOXL3 FRRS1L FRZB FSTL5 FXYD6 G2E3 GALM GATD3 GCHFR GEMIN2 GEMIN6 GET1 GGA1 GLT1D1 GMPPB GNAT3 GNB5 GNL2 GNL3 GOT1 GP1BB GPR85 GPX4 GPX7 GRIA3 GRN GRPEL1 GSTA2 GSTA4 GSTM2 GSTM3 GSTO2 GTF2H5 GTF3A GTF3C3 H2AX HACL1 HACL2 HAL HAUS8 HAX1 HEATR5A HELB HEMK1 HEMK2 HEPACAM2 HERPUD2 HHLA2 HIBCH HMGN1 HMGXB3 HNMT HOPX HS1BP3 HUNK IDH1 IFT43 IFT46 IFT57 IFT88 IGFBP4 IGHMBP2 IGSF1 IL17D IL6R IMPACT INO80 INPP5B INTS2 IRAG2 IRAK2 IRAK4 IRF6 ITGA4 ITGAV ITPRID2 JAKMIP1 JAM3 KATNAL1 KCNJ4 KCNK1 KDSR KL KLHL10 KLHL2 KLHL36 KRAS KTN1 KYNU L3HYPDH LAMA3 LAMB4 LAMP2 LANCL1 LAP3 LARGE1 LDAH LDLRAD1 LGALS3 LGI2 LIN52 LIPT2 LITAF LLPH LNX1 LPAR2 LRATD1 LRRC17 LRRC31 LRRC56 LRRC71 LRRN4 LRRTM3 LSM8 LYPD1 MAGI3 MAGOH MAN2B2 MANSC1 MAP4K4 MAPK12 MAPK4 MAPKAPK5 MAT1A MBP MCF2L2 MDFIC MED20 MED28 METAP1 METAP2 METTL14 METTL6 METTL9 MEX3B MGME1 MGST3 MIB1 MLH3 MMADHC MMGT1 MOGAT1 MON1A MPP3 MPPED2 MPV17L2 MPZL2 MRE11 MRGBP MRPL13 MRPL40 MRPL41 MRPL43 MRPS31 MRPS33 MSH6 MSL1 MSLN MST1 MTFR2 MTHFS MTHFSD MTIF2 MTIF3 MTURN NADSYN1 NCAM1 NDRG3 NDST4 NDUFB7 NEK3 NEK4 NEMP2 NGB NLRP3 NMRAL1 NOS1AP NPM2 NPTX2 NR0B1 NR2C2AP NRBP1 NRIP3 NRXN1 NSMCE2 NT5C3A NT5C3B NT5DC2 NTAQ1 NTMT2 NTPCR NUBP1 NUBPL NUDT7 NUDT9 NUF2 NUP35 NVL NXPE3 OAT OFD1 OPA3 OPRL1 ORC1 ORMDL1 OSGEPL1 OXNAD1 OXSM P2RX4 P2RX7 P3H4 PAAF1 PAFAH2 PAQR7 PARP6 PATL2 PAXIP1 PCDH15 PDE6C PDE6D PDGFRL PDHA2 PDIA5 PDSS1 PDXDC1 PECAM1 PGAP1 PGGHG PGLYRP2 PHF10 PHKA2 PHTF2 PIGH PIP4K2A PISD PLA2G10 PLA2G6 PLA2G7 PLEK2 PLEKHB2 PMM2 PMS1 PNPO PNPT1 POLR2E POLR2F POLR3F POU3F1 PPEF1 PPFIBP1 PPP1R21 PPP1R3C PPP2R3C PRKAB1 PRKAR1B PRKAR2B PRKCD PRMT3 PRPF6 PRSS12 PRXL2A PSMB1 PTGR2 PTRHD1 PUS7L PYROXD2 QDPR QTGAL RAB3GAP1 RAB40C RAB4A RAB6A RAD9A RAI2 RAPH1 RASL11A RBBP8 REEP3 REG4 RELL1 RFT1 RGN RGS6 RHOU RINT1 RMI2 RNASEH2A RNASEL RNF123 RNF130 RNF34 RNF6 RPP30 RPP38 RRN3 RTKN2 RUBCNL RWDD2A RWDD2B S100A1 S100A11 SACK1C SAMHD1 SAP18 SCEL SCG2 SCN4B SCN9A SCO2 SCOC SCRN1 SCRN3 SCUBE2 SDE2 SDHD SDR42E2 SEMA3D SEPSECS SERINC2 SERPINB1 SERPINB5 SERPINB6 SERTM1 SF3B6 SFRP5 SFXN5 SGCZ SGPP2 SHF SIAH3 SIPA1L2 SIRT3 SIRT4 SLA SLC13A1 SLC16A9 SLC1A4 SLC1A7 SLC25A17 SLC25A6 SLC27A3 SLC30A3 SLC35A1 SLC35B4 SLC37A4 SLC39A8 SLC6A18 SLC6A7 SLC7A1 SLC7A2 SLITRK3 SLK SMIM7 SMIM8 SMYD5 SNAP25 SNRK SNX11 SNX22 SNX29 SOD1 SORCS1 SPATA4 SPDYA SPOCK3 SPR SPRTN SPTLC2 SRL SSTR5 STAM2 STARD5 STIM2 STK39 STN1 STX2 SYN3 SYNDIG1 SYPL1 SYT12 TADA1 TAF5 TAF5L TBC1D31 TBXT TCEA2 TCERG1L TCP11L1 TCTN3 TDP2 TECPR1 TEKT2 TES TFAM THNSL2 TIMP3 TJP3 TKT TLR3 TMC3 TMCC3 TMED8 TMEM128 TMEM163 TMEM169 TMEM18 TMEM254 TMEM65 TMEM98 TMPRSS13 TMSB15B TMX4 TNFRSF10B TNFSF13B TOGARAM2 TOP3A TP53BP1 TP53I3 TRAFD1 TRANK1 TRAPPC12 TRAPPC2 TRIM35 TRIM54 TRIP4 TRMT10C TRMT61A TSR3 TTC39C TTLL5 TUBA1A TUBGCP2 TUSC3 TXN2 TXNDC11 TXNDC16 UAP1 UBA6 UBE3D UBIAD1 UROS USP16 USP45 USP49 USP53 VIPAS39 VIPR2 VPS26B VPS45 VPS50 VPS8 VRK2 VTI1B WDR90 XKR5 XPO6 ZAR1L ZC3H7A ZDHHC13 ZDHHC16 ZDHHC6 ZDHHC9 ZMYND10 ZNF143 ZNF365 ZNF609 ZNF800 ZP4 ZRSR2 ZYG11A

Column: 40168_2025_2054_MOESM5_ESM.xlsx-Table_S12-Unnamed_1
Genes (46): ACYP2 ANKRD26 ARHGEF6 B3GNT7 BET1L BLOC1S4 CAPN10 CC2D2A CCDC127 CHM CHMP5 CHST14 CISD1 CLIC5 COMMD1 COMMD5 CRIP1 DEPDC7 DGKG DNAJC12 FANCL FRRS1L GLT1D1 GSTM2 GSTM3 INTS2 JAM3 LAMP2 LRRTM3 MAPK12 NTMT2 P2RX4 P2RX7 PDE6D PNPT1 POLR2E RAD9A RNF34 SERTM1 SFRP5 SLC1A4 SLC6A18 TNFSF13B TOGARAM2 VPS26B VRK2
